Source: Rummagene, which extracts columns of genes from supplementary tables. Genes are given as human symbols even where the study used another organism, and not in the table's order.

Genes (290): RNF8, RNF11, RNF4, UHRF2, CDC20, UBE3C, UCHL1, FBXW7, RNF125, RNF185, HECTD2, RNF167, MAP3K1, FBXL5, RNF31, TRIM62, LNX1, UBR5, FBXO40, SKP2, TRIM17, FBXO11, TOM1, KLHL11, TRIM5, SHPRH, TNFAIP1, RNF126, ANAPC2, FBXO42, ASB11, KLHL12, UBE4B, KLHL20, RNF168, TRIM31, TRAF3, BIRC6, SMURF2, TRAF6, FANCL, FBXL17, ZNRF1, PDZRN3, KLHL17, DET1, CDCA3, TRAF2, TRIM28, E4F1, FZR1, CBLC, CDC34, RNF144A, SPSB2, FBXL18, RC3H1, ASB2, ASB9, CISH, AMFR, FBXO44, ITCH, MIB1, SYVN1, LHX1, ZFP91, FBXL7, DTX3L, RNF40, TRAF3IP2, ASB4, FBXL19, FBXO45, WWP2, RNF41, ASB3, PELI1, FBXL15, FBXO32, FBXO25, RFPL4A, PIAS2, TRIM8, HUWE1, HECW1, RNF146, KLHL22, RNF115, BIRC2, CBL, RNF182, CHFR, RNF20, MGRN1, GAN, MDM2, MEX3B, FBXO31, KEAP1, MALT1, ZC3HC1, TRIM21, UBR1, COP1, KLHL2, MUL1, SIAH2, HERC1, PELI3, KLHL10, CCNF, SOCS3, KLHL21, FBXO10, PAXIP1, WSB1, FBXW2, FBH1, PRC1, ARIH2, ING4, STUB1, TRAF4, FBXL22, TRIM33, UBR2, NEDD4L, NAT10, HERC5, PJA1, DTL, SOCS1, TRIM49, TRIM41, KLHL8, LRSAM1, PPARA, SOCS2, RNF180, FBXL2, RFFL, HACE1, PRPF19, RNF138, RNF181, RBCK1, CBLL1, KLHL3, FBXW5, RNF128, SH3RF1, XIAP, TRIM63, RNF13, RNF19B, TRIM13, TRIM26, FBXO33, KLHL13, PPARG, PRKN, RNF139, TRPC4AP, FBXO2, FBXW8, RNF216, RNF2, PEX12, RCHY1, TRIM58, NHLRC1, TRIM39, IRAK1, FBXW12, KCTD17, OSTM1, MYLIP, RNF26, BTRC, NEDD4, RNF38, WWP1, TRIM37, FBXO22, MKRN1, MDM4, FBXO6, TRIM23, PIAS4, SIVA1, CCNB1IP1, BRAP, F12, ERCC8, SMURF1, RNF6, BMI1, KLHL9, FBXW10, FAF2, PCGF1, RNF5, SOCS5, FBXL3, MID1, ARIH1, KCTD11, TRAF1, RNF123, FBXO7, UBE3A, KCTD13, RLIM, RAG1, PEX10, FBXO4, TRIM24, RAD18, HERC2, TTC3, FBXO15, RNF220, IRAK4, MYCBP2, PJA2, NOSIP, CBLB, ZSWIM2, MSL2, FBXO21, VPS18, TRIM71, RNF152, TOPORS, DZIP3, TRIM25, TNFAIP3, FBXL14, SOCS7, TRIP12, RNF19A, FBXW11, RBBP6, TRIM32, BRCA1, RNF43, MIB2, FBXO9, TBL1X, NEURL1B, TRIM11, DDB2, FBXO3, UHRF1, NEURL2, RICTOR, RNF34, RHOBTB3, HECTD3, TRIM65, TRIM56, HLTF, DYRK2, RFWD3, VHL, SIAH1, KDM2B, PDLIM2, DCAF1, RNF135, FBXL12, TRIM22, BARD1, FBXL4, DDB1, AMBRA1, RNF111, SOCS6, RNF14, RNF144B, C10orf90, SPOP, CNOT4, BIRC7, TRIM2, BIRC3, LNX2, ANAPC11, FBXO8
Column: 12915_2022_1364_MOESM3_ESM.xlsx-known_ESI-1_790_known_ESIs_from_iSCIENCE_paper_after_drop_duplicates
Caption: After predicting degrons, we set out to predict the regulatory E**3**  Additional file 3: Table S2. Known ESIs and manual collected ESIs

Genes (1063): DTL, NR3C1, RNF138, SH3KBP1, MLANA, DAPK1, TWIST1, TP53BP1, NR0B1, FLNC, PTEN, EIF3F, ULK1, SP1, SOD1, PXN, UNG, NOS2, GRM5, H2AC4, FRS2, ATP6V0C, PIK3R1, MCM10, DAB1, KAT2B, ARPC3, IKBKG, DLK1, IGF1R, SKI, PTP4A3, PHLPP1, MAP3K7, TAL1, VDAC1, IRF7, H1-5, ESR1, ITGA2B, FGFR1, PGR, NCOA3, FBXL12, FZD5, SERPINA1, ING2, ADRM1, EGLN3, SIRT3, KCNJ2, HSPA8, AIFM1, IKBKB, SNX9, PRDX1, CREM, ORC1, RNF41, EIF5A, MUL1, PRKCZ, ARX, UTRN, GRIK2, SNCA, FAF2, RHO, AQP2, XPA, ANKS4B, IRAK1, PML, APOBEC3G, H2AC1, HRAS, POLH, CARD9, UBE2D1, BIRC6, TAB1, SP100, TCAP, CCT4, PDGFRA, RIGI, PDGFRB, ELAVL1, RUNX3, TRIOBP, BCR, HDAC2, HSPA4, BMAL1, MET, JAK1, PDE4D, SMURF1, CHFR, CENPF, HEXIM1, NEFL, DYRK2, PRM2, PARD6A, H2BC11, NGFR, FBXL7, MAP2K4, TRIM21, HTT, FOXO4, TRIM5, TNFAIP3, PAIP2, CIP2A, H2AC11, CASR, EPHA1, LDB2, AMBRA1, BAK1, DVL3, MED13, GLI1, STK4, FANCM, H2AC12, VAV1, ZIC2, MAPT, FOXO3, NKX2-5, EGR2, CCP110, CFLAR, PRPF3, ING3, NR1H3, SYT11, PEX5, FEZ1, TNIK, MKKS, DHX33, DEK, BTRC, SCN10A, STAMBPL1, AKT1, FOXO1, PBXIP1, H2BC1, MEFV, DIO2, MFN2, CPSF6, MCM7, WWP1, SH3GLB1, BRAP, MUTYH, SMAD7, POLR2G, CENPI, MAP3K14, KMT5A, PCYT1A, PLK1, NAB2, CD40LG, SCNN1G, HIP1, CHLSN, SRP9, CDK1, RAPSN, POU5F1, MALT1, TRIM22, HIPK2, FBXO5, CAMK1, ACTA1, AURKB, TERT, BORA, FBH1, SLAIN2, FCGR2A, STAT5B, PPP1R12A, FES, FCGR2B, MAP1B, TRPV4, CEBPA, PJA2, RUNX2, STAT5A, PADI4, GSK3B, TP53, SLC1A3, CDKN1C, MIS18A, NKX3-1, NFKBIE, MAP4K1, RPS27A, DLL3, TNRC6A, ICAM1, CD74, DLG4, XIAP, EPAS1, MAP3K3, TRAF1, MYBL2, CCNB1IP1, GATA4, ELOF1, MYD88, CKM, KRR1, TDG, NOS1, USP47, APPL1, MDM4, WNK3, NUDT16L1, TGIF1, CCND3, FLNA, FGFR2, SPRY2, GRK3, CCS, KLF2, RNF2, JAG1, PLCG1, S100P, USP18, LIMS1, ZNF746, PCK1, WNK1, TOPBP1, USP5, ERBB2, DYNC1LI2, TUBA1B, LIMK1, SYP, ARHGDIA, HLA-DQB1, NF1, FGFR4, H2BC21, HIF1AN, SPAAR, MAP3K5, AKAP1, PRKDC, XRCC5, IRS2, TP73, MOAP1, IGFBP2, CDKN2A, CDKN1B, TBCB, PCNP, MAP3K2, MAPK3, TSC2, UCHL1, ACACB, AKAP8L, NUMB, RB1, RNF114, CEP131, ALDH3A1, MATK, PDCD4, CRLS1, UNC13A, H4C1, HLA-DRA, RELA, PTPN5, SOX6, SEC31B, RBCK1, GGA3, ALK, TK1, SPRED2, SOX2, FCRL2, GRK2, BID, DLL4, ETV4, DIABLO, FGR, EEF2K, MAP3K12, SMAD4, CASP10, EPHA2, TANK, ASCC2, HUWE1, CCDC6, ATF3, GIPR, CDC25B, CKB, MTA1, EIF4E2, PA2G4, CBX5, HECW2, MYC, YBX1, RNF8, REV1, TBC1D4, IGBP1, TTYH2, PIAS4, RFFL, DCTN1, LRIG1, ZFHX3, NFE2L2, SKIL, NPM1, CAND2, OPTN, POLG, RIPK2, PPP2CB, IFNGR1, SMN1, PRKCA, H2AX, KIF15, NCOR1, PHB1, NFATC1, ARHGDIB, LRRK2, TFRC, MUSK, STMN1, USP4, AP1G2, PGAM5, SMURF2, HDAC1, LIN28B, POU2AF1, TPM4, REST, PIAS1, SFN, PDCD2, H3-4, SORBS2, VCP, MYL1, MYOCD, CDK9, RAG2, MAP4K5, FKBP3, PSMD9, CSF1R, TLN1, NR2C2, NEUROD2, TOP2A, TRAF4, HLA-DRB5, GMEB1, ABCB1, DDIT4, IRF2, FOS, PRR5L, SEC31A, PKD1, UBL4A, CDT1, PTPA, DUSP1, SIRPA, PTPRA, CASP7, BECN1, STX1A, MYOD1, IL1RAP, PSMD4, EGFR, FANCD2, MYOG, MAP3K10, DPM1, HMGCR, TLE2, KMT2A, CNOT4, ID2, DCPS, EPHB1, CDC20, FYN, RNF13, UCHL5, SIPA1L1, CREB3L2, NOL3, USP30, SKP2, BCL6, RIPK1, CACYBP, PSEN1, IMPACT, ARF6, PDCD6IP, MCM3, GJA1, H3C14, H2AZ1, TUBG1, PLXNC1, GRIN1, LDLR, CEP68, TAB3, LILRB1, S100A2, RANBP2, DAXX, RYBP, TNKS2, SLC14A2, PLCE1, JKAMP, PAX3, BIRC3, STING1, TCHP, ZFAND5, IRS1, CYP3A4, BTK, EPHA8, BUB1B, SNUPN, SMAD6, UBE2L3, WEE1, WNK4, SLC38A2, MAPK11, GNAI3, TRIM25, TLE4, SIGLEC7, KATNA1, TIAM1, CD5, SPDYA, DOK1, TAOK3, AIMP2, MAPRE3, XPC, MAP3K9, RBM15, TXNIP, CEBPD, SYK, NCSTN, STAT1, AGL, HOMER2, PTPRF, MYL11, BIRC5, SLC9A1, CRTC2, SYVN1, MINDY3, INPPL1, CPEB1, FAS, ANKRD13A, NAE1, TRIB2, DLL1, ARHGEF11, MTOR, ZBTB17, MED13L, POLB, FOSL2, ERBB4, HERPUD1, SCN8A, MACROH2A1, JUNB, TNIP2, SOCS1, PLK4, EPO, SCN9A, NOTCH1, BRMS1, RRM2B, NME2, PHF8, MED15, ICOS, MARK2, RCAN1, PICALM, RPN1, ANKRD13D, MAP1S, JMY, PBX1, RIOK3, COPE, IL33R, USP33, E2F1, LGMN, CXCR4, MDM2, SLAMF1, ABL1, N4BP1, CLDN17, KLF13, SNCAIP, GPR37, RPA1, GNL3, GLI3, STX8, MRPS7, NFKBIB, ENTR1, RALBP1, WBP2, HLTF, TUBB, KHDRBS3, SMAD2, BAX, CRY2, STAR, BACH1, VAMP8, ILRUN, CTNNB1, CORO7, IKBKE, PEF1, TAB2, COP1, SMAD5, AICDA, ID1, RND3, TFAP4, RAC1, SIN3B, PIK3R2, MFN1, AKT2, MYCN, THRA, COMMD1, PPP2CA, RIPK4, XAF1, TRAF3, HDAC6, GUCY1A2, CASP9, CALCOCO1, LYN, DYNC1I1, MTMR4, SNAI2, FLT3, ATRN, ANXA1, BTG2, RAD23A, IL22RA1, CFTR, CDC25A, SRC, USP20, PRDM1, PPP2R1A, RAF1, HLA-DRB1, RBL2, ARF1, RNF11, KDM4A, WWP2, SCNN1B, ZSWIM2, BST2, SOCS3, HIF3A, PELI1, TRAF3IP2, AHSG, TOB1, CEP290, CDKN1A, TICAM1, BRAT1, AHR, FILIP1, TRIM31, RNF220, NR1I2, SMG5, TCF7L2, ADRB2, EPOR, UBQLN2, PCNA, TSG101, JAK2, FN1, CCNB1, TERF2, UHRF1, RABEP2, GORAB, POLD4, SNAI1, POLR2A, FHL2, ARRB1, HGS, RRAGA, TRIM17, CCDC69, SMARCA4, SCN3A, PDX1, CBL, ITK, MAPK1, GOPC, PINK1, TOMM20, H2AC21, UBE2G1, DDX24, CREB3L1, DCC, BHLHE40, TNKS, JAK3, TLR4, RHOA, CRKL, NBN, LCK, SLC11A2, APOB, DTNBP1, PCM1, STAP2, TRIM37, PARK7, RHOT1, KIF22, ELF3, ANKRD50, RAG1, HSF1, CCNA2, NEDD4L, ARPC5, GLI2, PRKAR1A, H3C1, KDM5C, ISL1, UBE2V1, SLC6A3, RNF4, HLA-DQA1, APP, THOC1, LEF1, SCN2A, EPM2A, ABI2, RHOB, CUEDC1, LATS1, AKT3, SOX9, POLR2H, TRIM32, TNNC1, USP1, USP37, KDR, MAD1L1, KAT2A, BLK, LAPTM5, SMARCD1, ATXN1, MCF2, SPN, MIB1, SREBF2, ACACA, ERN1, GHR, PTTG1, PGAM2, CSNK2A2, BMI1, SMAD3, BAG1, KAT5, CASP3, ARC, SUFU, CASC3, H2AC20, TGFBR1, PQBP1, BBS2, ESR2, FZR1, MAVS, PRKCB, FLT1, GJB2, DTX1, PSMA7, GADD45A, AXIN2, UCKL1, CASP8, ITGB1, PTPN3, DNM1L, XRCC6, LRP8, FGF12, NF2, AIF1, ARRB2, UBXN6, MAGED1, ANLN, EID1, PAWR, EPS8, EBNA1BP2, RFC2, RBBP8, DVL2, PKD2, UBE2K, CSF3R, AFF1, ATXN3, HAND1, IRF1, CCND1, EGLN1, PBK, MXD1, FGD1, EPS15, ELF4, SRPRB, AMFR, ANXA6, BAIAP2L1, MYB, CHEK2, FGD3, BCL2L11, RNF14, SAV1, TLE3, DLC1, PPP1R3C, NOD1, OTUD6B, BTG1, NFKB2, FBXW11, CREBBP, TLE1, NRF1, BLM, MYLIP, MYL2, TNFRSF1B, FASN, SMARCB1, RAD51, F2RL1, UBQLN1, PFKFB3, PCLAF, TP63, KLF10, CLCN5, TLR9, SIRT6, PIK3CG, SMARCE1, BACE1, CBLB, CCNE1, NLRP3, SCRIB, TBK1, BLZF1, HIF1A, PCSK9, COPS5, NTRK1, CCNE2, PACS2, MCL1, FGFR3, STUB1, DCX, CYLD, RNF216, CLU, CDC14A, SCYL1, PIAS2, TRAF6, ETS1, ZC3HC1, MYCBPAP, BCL2, TOM1, RPA2, MUC1, PLK2, AXIN1, KIT, STK36, ATF4, TNNI1, ERG, KCNJ1, RUNX1, GORASP1, FOXP3, H2AC18, INSIG1, LDB1, PRKCG, DLG1, TOM1L2, PRR16, TRAF2, TLE5, MYBPC2, RNF7, TBC1D3, AR, KLF5, SIPA1L2, BIRC2, BRCA1, TELO2, NEK2, NEDD9, CD83, STAMBP, CD82, DUSP14, CD86, EZH2, GCM1, KCNH2, RRM1, RUSC1, CDH1, PAIP1, IFITM3, PER1, MSN, TCF3, KCNA3, BNIP1, CHEK1, GFI1, ID3, H1-1, NOTCH3, IL10RA, BRCA2, NDFIP2, JUN, TNNI3, CREBZF, APBB1, IL6ST, GDF15, RAP1B, BCL10, TERF1, RRM2, CSE1L, CLSPN, TINF2, IREB2, UBAC1, ITCH, PRKCI, CD4, DNMT1, WWTR1, TRIB3, IFNAR1, CKMT1B, SMAD1, SQSTM1, ITGA5, CDC6, SIM2, NPTXR, SREBF1, NEDD4, SUMO2, DLGAP5, ERBB3, SCNN1A, DUSP6, MAP3K11, IRF3, EPN1, FLNB, SASS6, ELF1, BRAF, DEPTOR, NDFIP1, RNF115, FANCI, PPARGC1A, TTI1, CCND2, IL2RG, ZBTB38, NFATC2, HSD17B10, PIAS3, E2F3, FIS1, PRKN, IER3, PALB2, RARA, LCMT2, PSPC1, ELL2, XRCC1, CTTN, C9orf78, RPL26, KCNMB1, APEX1, RIPK3, H2BC3, CEMIP2, KCNA4, LPCAT1, DHFR, SLC1A1, TTN, PER2, TEK, PRKAR2A, SPART, HNRNPD, AURKA, PRLR, SLC67A1, CAV1, DVL1, CD3D, RAPGEF2, SNAPIN, ATCAY, GMNN, YAP1, TRIP10, NFE2, ATP5F1B, ODF2, H4C6, HTR2B, HSP90AA1, PAX6, ERCC6, TP53BP2, NFKB1, PPARG, TNK2, IFIH1, YY1, RNF43, PAX7, SAMHD1, ACTN2, SGK1, PARP1, HIBADH, MST1R, ZFP42, PICK1, CSNK1D, IRF8, SCN5A, RAD23B, CRY1, PTPRJ, NFKBIA, KRT36, KPNA1, MPL, PVR, RASSF1, NQO1, DRD4
Column: 12915_2022_1364_MOESM3_ESM.xlsx-known_ESI-Unnamed_2
Caption: After predicting degrons, we set out to predict the regulatory E**3**  Additional file 3: Table S2. Known ESIs and manual collected ESIs

Genes (55): NEDD4, MDM4, MARCHF9, FBXL17, KDM2A, SPOP, RNF6, RNF19B, SKP2, FBXL20, TRIM28, TRIM63, RNF146, NEDD4L, SMURF1, LNX1, DZIP3, ITCH, MSL2, HUWE1, FBXL2, MDM2, ASB2, CBLL2, FBXL8, FBXL12, FBXL18, FBXL14, NSD2, UBE4B, FBXO21, FBXL22, FBXL16, FBXL19, DCST1, FBXL4, BIRC2, FBXL3, FBXL7, FBXW11, VHL, SYVN1, FBXL13, FBXL15, RNF126, RNF4, PJA1, FBXL5, TRIM65, XIAP, WWP1, KDM2B, PRKN, STUB1, RAG1
Column: 12915_2022_1364_MOESM3_ESM.xlsx-manual_ESI-2_272_manual_ESIs
Caption: After predicting degrons, we set out to predict the regulatory E**3**  Additional file 3: Table S2. Known ESIs and manual collected ESIs

Genes (1362): AARSD1, DISC1, AKAP13, LACTB, HNRNPA1, TRMT11, VMA22, DMAC2, NHERF1, MED4, HIF1A, NFE2L2, MED28, PPP4C, UBE2D3, SNU13, DEK, RSAD1, DSTN, MED19, UHRF1, RABGGTB, ACVR1B, DUT, GIPC1, RIF1, YWHAH, PTPRA, EEF1E1, SUMO2, PPP1R13L, FLNC, MED9, MAP2, CAPN2, MED24, MTFR1L, YY1, RAE1, SYNCRIP, SF3B2, CDK11A, EIF3A, DNAJC3, TFAP4, NUDT5, MED1, RCC1, KPNA2, BRPF1, GORASP2, PSMD8, PFDN4, HNRNPC, DUSP11, SNRPD1, UBA52, TUBB, DGKI, SPRTN, MRPL42, RPS18, MTERF3, NEK8, GLDC, TUBB4B, BUB3, ZKSCAN1, STK4, CD44, CBR1, MACROH2A1, RNF115, UBE2R2, SEC31A, EIF3E, LARP7, BLMH, GSPT1, MAP3K20, TAGLN2, PPM1E, CDC26, MED17, CCDC89, DNAJB4, PRKAG2, TRABD, HERPUD1, DHPS, DPP9, NAP1L1, GDAP2, GSC, NME2, PSMC5, TMEM209, ARIH1, SET, RING1, SUZ12, CHORDC1, SUB1, RASSF1, CCDC50, VBP1, WDR11, GPATCH4, SLFN5, MPZL1, PRKRIP1, IQGAP1, SP1, SEC22B, NDUFAF4, RTCB, LDHB, CACHD1, ACBD5, PLIN3, CCDC124, PRRC2A, S100A10, MED10, TARDBP, SLU7, YWHAB, MED7, ALDH3A2, HSPA8, APRT, MAST2, MED22, BAG5, SNRNP200, PPP4R4, URI1, ALDH5A1, RANBP3, SPIRE1, HECTD1, ALDH1L2, NUP50, NAP1L4, MARCKS, CEP41, PDF, LSS, PIK3R1, HNRNPA2B1, PM20D2, IDH3B, MED11, CYB5R1, AGFG1, GNG4, CLCC1, ZNF804A, TFDP2, MICALL1, SF3B1, MCTS1, OTUD5, ATP4B, EIF3D, BLVRA, RIPK4, RACK1, SSH1, AGPS, SLC30A1, ZNF395, BCLAF1, WEE1, AIMP1, CHST14, ERLEC1, RELA, PYCR1, WDR6, APP, NDUFS1, MAD2L1BP, SV2A, BMPR1A, CTSB, DNMT1, RCC1L, UBE3A, ATP4A, WDR44, USP3, ESS2, NYNRIN, BCL2L11, TBL3, ATP5PO, LPIN2, AP1B1, TYW3, PPP1CA, PRDM6, NBEAL1, NEU1, CCT7, SAMHD1, SHMT1, TCP11L1, MED16, FLNB, HIVEP2, MED6, PDCL3, PTRH2, EEF2, CRNKL1, LCMT2, CPS1, IQSEC2, GORAB, DOCK1, CDK5, DNAJC1, TOPORS, PARP10, RESF1, PSMC3, MFN2, CDKN2A, KLHL21, COX4I1, HK2, RPS25, ATIC, ITPRIP, PER1, VMP1, TAOK3, PPP1R21, ATP1A3, IRF2BP2, HEATR9, HELZ, CDK19, PTPN23, RFWD3, SRSF1, TALDO1, HUWE1, BAMBI, EIF3G, MYH9, A2M, RNF19B, PFDN6, PARD6G, FUNDC1, BAG4, RMDN3, OTUB1, YY1AP1, EML4, ZNF696, RPL17-C18orf32, RPS24, MED27, TAF6L, HOMER1, ARPC5, NARF, PAN3, MED29, FADS2, GOLGA2, UBA1, EIF4A3, ARID4B, DNAJC7, CSGALNACT2, HSD17B7, HMGB1, HSPD1, UBA6, UCK2, EPB41L3, UCKL1, RPA2, UTP6, PSMC1, PITPNB, DYNC2I2, GK, DSC3, HLA-DQA1, ERCC6L, NATD1, DDIT4, CCT3, ARHGAP8, DNAJC6, WDR36, PTMA, PPP1R15B, SH3GL1, KGD4, CALCOCO2, DTX3L, MRPL58, FERRY3, RAD18, SCAMP3, CCT5, RFC1, FAM193B, NAMPT, FAU, DCAF8, PUM1, C2CD3, HNRNPH3, RPS10-NUDT3, CRY2, SETD2, ABCC1, STK11IP, ZNF410, PHF3, MROH2A, SNRPB2, IGF2BP2, NAT10, NCAPH, RPAP1, LTA4H, MPRIP, SSPN, PRDX5, RNF216, DYNC1LI2, GLCCI1, BCL2L13, HAUS7, BRDT, NUCKS1, TIMP1, FLII, CETN2, SHMT2, PABPC1, PPA2, KIF20A, SMU1, EML5, IARS2, XPA, PSME1, SIPA1L2, PTPN13, NOLC1, VIM, RPL7, DNAJB11, NFE2L1, TBCK, RPL35A, POLE, CAPN7, WDFY1, AIP, MYL3, MDH1, RPLP0, LRIF1, SLC2A3, AARS2, ATP5F1B, PCNA, FKBP1A, ICAM1, DDX3X, LENG1, PIGX, RPL15, PIAS3, TP53RK, PARD3, EXOSC9, ACSF3, PLCH1, PDCD6IP, GIGYF2, XRCC1, CASP7, PEX1, POLR2E, TXLNA, DDOST, CCDC8, ZNHIT6, PPP6R3, PIK3R2, BEND6, HNRNPH1, MOV10, TSLIG3A, ADRM1, HSPA4, ATP12A, HAX1, ARMC7, BACH1, USP5, ZFR, MAPK3, DTNB, NUP43, SLC1A3, FAAP100, G3BP2, UCHL1, CDC37, ELP1, ZSCAN2, HLTF, CDK11B, NCK1, HK1, TOMM22, TMEM263, PPP3CA, HJURP, SPNS1, MED15, PRDX6, ADAM9, GBF1, DCAF7, EMC7, GLI3, GLYR1, PDCD4, PABPN1, CHD8, ELAVL1, RPL22, MLF1, WDTC1, VRK3, ATR, HLA-DQB1, PRMT5, DYNC2I1, FAM120A, DNAJA1, RPS6KA3, RB1CC1, IER3IP1, MED14, STRADA, TUBB3, RPS19, MTCH2, WARS1, WDR20, CLSPN, ODR4, DNAJB5, FDFT1, PLS3, POLG, WDR43, NUMB, FPGS, NUP107, USP11, ARAF, RNH1, TPT1, ALMS1, TRMT44, LIMS1, CRY1, CCT8, TACC1, CDK4, EPB41L2, MKS1, UBE2S, RPL27A, AUP1, PARD3B, FGFR3, WASF2, PPP6C, CACNB1, SDF4, DNAJB1, COTL1, REST, MYO1E, DAAM1, GPN1, EPPK1, CYC1, PRPSAP1, C1orf87, RNF128, CRYBG3, VAPA, SUGT1, KLHL27, ANXA2, ILF2, FLNA, SAMD4B, HDHD2, MED31, TTC1, PUF60, PGAM1, CAB39, PCID2, ECSIT, CPSF1, HMGCS1, BBS1, NR2F2, HADH, DYNC1H1, ODF2, ARFGAP1, ZNF589, GGNBP2, HSPA9, NEURL4, UBE2K, SLC39A10, CLUH, EMILIN3, PABPC3, NRDC, NUP133, FBRS, ARPC1B, SCAF1, LLGL1, UPF1, COL5A1, MTMR1, RBPMS2, EMC8, CCT6A, NTAQ1, RAB1B, ERH, NOP2, GPATCH1, PSMD2, BBIP1, CLPX, PABPC4L, SGTA, NIF3L1, PREPL, SCNM1, PASK, LRRC47, SUN2, EIF4G3, USP37, PCMT1, TBC1D4, SBDS, PIP4K2A, PFDN5, MED21, YPEL2, SLCO4C1, USP46, DNAJA2, SUFU, ISYNA1, PACSIN3, STIP1, RTN3, CDC73, ZBTB1, SIPA1L1, LEMD2, NDUFB10, LCP2, SMARCC1, TNNI3K, KHDRBS1, CTNNB1, COPS2, CDK5RAP1, ACSL4, EIF2S1, H1-0, LMNB2, ELMOD2, PABPC4, UBE4B, COX5A, GADD45GIP1, DCTN2, SMPD1, SDF2, DHX36, RNF2, HNRNPR, EIF4E1B, AMBRA1, GPRASP2, PIAS1, MAP1B, TMA16, PRPS1, MYCBP, USP13, POLR1A, GARRE1, PLBD1, CA7, GTF2I, PPP5C, FCGR2B, ZC3H7B, DICER1, CEP55, ZNF625, NACA, FLCN, PDHA1, HNRNPUL2, NUDC, UBL7, CDT1, CCT4, XRCC3, DNAJB2, DHTKD1, CBLL2, TRIM24, HLA-B, EIF3B, ANKRD13D, PTCD3, VDAC3, CAPZA3, MLF2, ACADL, AHCYL1, RPAP3, USP54, CDH26, PATZ1, HAUS4, RAPGEF2, DEPDC7, VDAC1, CSRP1, TCEANC2, IDE, ZKSCAN7, NKTR, CASP8, GTF2IRD1, PFKP, PLCG2, EIF4G1, MSN, ZNF615, PGAM5, GDAP1, IQCB1, NAA10, SRP68, HNRNPDL, KDM5C, TOP1, RPL36A, LRPPRC, HNRNPU, ELMO2, GRK6, TTC5, VPS4B, VPS33A, CPSF3, STIL, PNPLA7, STUB1, NOP58, ANKRD18B, KNL1, LONP2, CFAP251, PRKCH, LAMA3, H1-4, KPNA4, TFB2M, RGS3, NDUFS6, TRIM32, ABCE1, LAGE3, RAB2A, FLG2, GLA, DDX42, STAU1, SNAP47, ATF4, RPL36, TRA2A, CDC34, SMAD2, BAG6, NT5C3A, RPUSD4, AK1, NDUFS2, PPIF, RENBP, GHITM, EXOSC2, CPT1A, HNRNPF, DHX15, DNAJC10, TTC28, TNPO1, PPP4R1, CORO1C, RPL24, RAD54B, FAM111A, TPM4, FOXC1, CEP164, HPS6, AEBP2, ARPC3, DAZAP1, CDK2, CS, SORBS3, CLASRP, MED12, GNA13, AMPD2, VRK2, MAP1S, PPID, ZNF655, HLA-E, DYNC1I2, WDR1, FGFR1, RHOA, PPP3CC, WRAP73, HAGH, KIF2C, EZHIP, ZBTB18, SSBP1, PSMC2, CLPB, HERC2, HERC3, GNB4, CSRP2, MFN1, ILF3, RBMX, AP2M1, CFAP20DC, MNS1, FUS, ZNF281, KLHL25, CREB1, TAX1BP1, PHB2, PSMD3, CEP97, LPIN1, FUBP3, CLPP, LSM12, PTCD1, TCP1, BAX, ASB6, ZNF326, NIPSNAP1, COQ9, CISD1, ADAR, FCGR3A, PALLD, EIF4E2, THOC1, ELP4, LRPAP1, TGM4, ITPR3, BCOR, HGH1, TCF25, USP14, CCZ1, GEMIN5, RMDN2, ANXA5, CYB5R3, HNRNPL, BAG3, UAP1, PDLIM5, RHOT2, SMG7, RDX, MCL1, MED13L, CORO2B, LARS2, MTUS1, RPL10, RECQL, PLAA, ASCC2, RPL32, DOCK7, PPP1R7, CHAF1B, SPTY2D1, CKB, YARS1, IFT140, LRCH2, YWHAE, RPS20, SRPK2, NCDN, TCAF1, TRUB2, LMNB1, IQGAP2, TRIP10, MRE11, SLFN14, RBBP4, CTNNBL1, ITPR2, UGGT1, HNRNPAB, RAB5A, UQCRHL, SEC24A, DNAJC11, NFKBIA, CAPZA1, H1-1, KARS1, MKRN2, KATNAL1, CELF1, FAF2, EPAS1, ARMC6, AGK, KIF7, PSMD13, APC, PJA1, CHERP, SLC26A2, FKBP5, FRA10AC1, NHLRC2, B3GALNT2, CSNK2A1, MAFA, TRIP11, ARL3, MED13, ATP5PB, POLR1C, TECR, CCDC102A, CKAP5, CCNB1, NUP54, BAG2, NOP56, STYXL1, WDR26, TPM2, NOMO1, EID1, PPP1CB, GATD3, SIK2, SAR1A, NAGK, ENO1, ACTR3, NSMCE2, TRPT1, PTGES3, BID, PPAT, MAP1LC3A, FKBP4, NDFIP2, CCAR2, WRN, POF1B, ACTC1, LMAN1, RPL10A, CAPZB, TMCO1, HNRNPA3, POLR2A, TRIP13, OSBP, PFDN2, MED12L, CLGN, ANKHD1, PFDN1, UBQLN1, HSDL1, NFKB2, TRIM67, CATSPERG, UTP14A, MAP1LC3B2, RPL12, RUFY3, WDR77, EIF5, UTP4, FKBP11, GALK1, MSMO1, TMT1B, RANBP1, EIF2S2, VPS35, NCAPG2, FOS, PPFIA1, HLA-A, GTPBP3, MED20, UBA2, MAOB, CIAO1, SBSN, DKC1, FIS1, CDK1, RPUSD3, TOLLIP, KMT5A, AMER1, MCCC2, NCK2, RBM39, RUVBL2, CUL5, GLUL, TACO1, TDRKH, RPL19, EIF4G2, NDUFA13, ITGA6, CCDC18, CAD, APEX1, RABGAP1, PDCD5, STARD4, KPNB1, RBM4B, ZNF343, VPS29, KHDRBS3, USP1, ALG13, PGBD5, SUMO1, TRIM44, RTF1, UNG, YBX1, LCK, HSPA1A, AKAP8L, RCN2, HNRNPH2, ECHS1, PSMD1, GRB7, EEF2K, NDUFV2, HSD17B4, ASB3, ANP32B, PAFAH1B1, ATXN3, CLTC, LRBA, EZR, ZNF528, MSI2, GNL3L, DNAJB14, EPS15L1, EIF2AK3, SDF2L1, PNPO, TOMM70, CTH, MUS81, STYX, FASN, RBM5, TUBA1A, RBM19, SAP30BP, GLIPR1L1, RANBP2, UBN2, CCDC40, HSPBP1, RCN1, RRBP1, TRIM4, DNAAF10, EMC1, KRT73, ANAPC16, NFKB1, HPCAL4, RBBP6, CTSC, HNRNPUL1, DCTN1, SUMO3, NSFL1C, RPS3, EDC4, RANGAP1, ABI1, ZFP2, MATR3, CCT2, EIF4ENIF1, NGDN, FTL, ATP6AP1, STAG3, ELP2, SAV1, SLC5A1, BORA, RBM14, SDHA, HSPB1, PRKN, SLC16A1, CPPED1, WBP2, FASTKD2, CDK8, DENND4C, SYBU, MXI1, RPS15A, ZNF224, CHPF2, SBF1, NLRP10, GSTP1, RPRD1A, ELAC1, UBE2G2, STK38L, PSMC4, RUVBL1, DDI2, ZNF644, TP53, ELAC2, CTNND1, ITGA3, VCP, PDE10A, BHLHE40, SON, TDP2, OS9, AKAP8, STOML2, PYCR2, NEK2, PKM, TCEAL8, XRCC6, HNRNPD, OGT, PDE7A, AP1M1, MGLL, RBM10, TIMM8B, KCTD15, PRPF39, USP47, ELOB, PRIM2, EPRS1, SLC7A5, SEPTIN7, U2AF2, CDK16, SASH1, PRKCSH, XRN2, DNAJC16, RPP30, MTREX, HNRNPK, VIPAS39, TBC1D2B, TAF3, PPP3CB, HDAC6, MAGEB4, WDR18, TARS1, IGF2BP3, NAV1, MYO18B, PSMD14, PGK1, SGK2, HHIPL2, SQSTM1, KLHL6, STAM, DEPTOR, ACOT9, TIMM50, ILK, NOL11, EZH2, SAE1, SLAMF1, PTPRF, RCC2, NME1, LPIN3, VWA8, ASH1L, C10orf71, HCFC1R1, HSPA5, DYNLRB1, PRPS2, MAU2, PIK3C2A, PFAS, PIK3R3, RBM4, HLA-C, MAPK8IP2, HADHB, VAMP8, CNNM2, RHOT1, PCBP1, SLTM, IARS1, NUCLEOLIN, MORF4L2, NPM1, SLC12A3, CRTAP, DPH1, CCNA2, ACTR2, MYEF2, STAC, BCS1L, FNIP1, MAST3, SACK1H, YTHDC2, RTKN, LARP1, PRR14L, HNRNPA0, FBXO5, DDX18, ADSL, TIMM13, NUP153, ALDOA, ARVCF, AFG2B, PRAME, PPP2CA, PRKCB, DHFR, RNASEH2A, RALY, TFCP2, FABP5, ACTB, RAC1, PHB1, MTHFD1L, FKBP8, AFG2A, CDC25B, LRP6, AATF, PTAR1, ZIC2, WDR62, IREB2, FOXG1, THRAP3, STK11, HSP90AB1, PRKDC, DYNC1LI1, TAF1C, CANX, AIFM1, KLHL11, NUBP2, RPS16, KPNA3, CNTLN, CRYZL1, TRIM9, FHL1, MCM4, PTPRJ, ITPR1, UGGT2, TRMT6, GLUD1, PDIA6, GNAZ, HNRNPM, IQGAP3, ACSL1, DDX28, ERC2, POLDIP2, ZBTB10, PSME3, FBXL3, VSTM1, MED25, FGF13, SLC1A5, YRDC, TSEN34, RPN1, ZNF12, G3BP1, RPL11, PIP4K2B, PRPSAP2, PNKP, PTTG1, LILRB1, SUPT16H, SBF2, UBL4A, TPM1, VCL, IDH3A, NOL10, TFAM, WIZ, CYP7B1, PLEC, CLIC1, HASPIN, RPL27, NME4, RAD51AP2, GPALPP1, PLS1, EED, VDAC2, IFNAR1, TPI1, SEL1L, CSNK1D, TMED10, ARMCX3, GABARAPL2, PER2, TXNDC5, ATP6V1A, GDI1, CBR3, MYL2, MAST1, SLC3A2, ARG2, NUMBL, PSMD6, NAE1, ITSN2, SKI, ZRANB2, NOB1, ACSL3, ARL6IP6, PPP1CC, GRSF1, IFT81, AARS1, TATDN2, RBP3, DNM1L, SMAD1, HAUS5, CDK17, UBE2I, CDC25A, C9orf85, PRMT1, NSF, CDIP1, PCM1, CEMIP2, WDR82, TRIM28, QTRT2, ICOS, H1-2, ST13, SRM, AP2S1, DDX23
Column: 12915_2022_1364_MOESM3_ESM.xlsx-manual_ESI-Unnamed_2
Caption: After predicting degrons, we set out to predict the regulatory E**3**  Additional file 3: Table S2. Known ESIs and manual collected ESIs

Genes (14): SYVN1, SMURF1, VHL, SPOP, MARCHF9, RNF4, FBXW11, RNF146, HUWE1, RNF19B, MDM2, FBXO21, LNX1, ASB2
Column: 12915_2022_1364_MOESM3_ESM.xlsx-manual_papers-Unnamed_2
Caption: After predicting degrons, we set out to predict the regulatory E**3**  Additional file 3: Table S2. Known ESIs and manual collected ESIs

Genes (53): SMURF2, RNF8, SIAH2, FBXL12, STUB1, PRKN, LNX1, BIRC3, MARCHF9, FBXL7, BRCA1, NEDD4L, RNF4, SMURF1, MDM2, BIRC2, AMFR, WWP1, FBXL17, RNF146, CDC20, FBXW7, FBXL2, SYVN1, TRIM32, FBXO21, NEDD4, XIAP, TRIM28, CBL, FBXL5, FZR1, HUWE1, FBXL8, ITCH, SKP2, TRIM63, RCHY1, UBE4B, SIAH1, CHFR, FBXL15, WWP2, UBE3A, MIB1, VHL, PJA1, FBXL14, SPOP, TRAF6, FBXL3, COP1, FBXL19
Column: 12915_2022_1364_MOESM4_ESM.xlsx-precision_recall_of_55_motifs-Unnamed_1
Caption: regulatory network using Degpred degrons and generated motifs. We calculated cut-offs for motifs (Fig. **4**)  Additional file 4: Table S3. Calculated motifs and predicted ESIs

Genes (37): BIRC3, TRAF6, SIAH1, FBXL5, FBXL2, FBXL14, MARCHF9, HUWE1, CHFR, CBL, SYVN1, XIAP, BRCA1, SMURF2, WWP2, PJA1, FBXL15, FBXL17, FBXL12, SPOP, RNF8, RCHY1, FBXL8, PRKN, WWP1, AMFR, COP1, FBXL3, FBXL7, VHL, TRIM63, MIB1, TRIM32, FZR1, UBE3A, NEDD4L, SIAH2
Column: 12915_2022_1364_MOESM4_ESM.xlsx-calculated_motifs-Unnamed_1
Caption: regulatory network using Degpred degrons and generated motifs. We calculated cut-offs for motifs (Fig. **4**)  Additional file 4: Table S3. Calculated motifs and predicted ESIs

Genes (24): VHL, BAP1, TP53, CTNNB1, EGFR, MYC, FOXA1, KIT, ATM, TET2, EPAS1, RB1, EIF1AX, SETBP1, WT1, CDH1, SPOP, NOTCH1, CIC, NFE2L2, ABL1, SETD2, MET, APC
Column: 12915_2022_1364_MOESM6_ESM.xlsx-degrons_in_driver_region-Degpred_degrons_in_highly_mutated_driver_regions
Caption: well-known degrons on TP53, MYC, CTNNB1, NFE2L2, and other newly predicted degrons (Additional file **6**)  Additional file 6: Table S5. Degrons in driver regions, proteins rich in degron mutations, and novel potential driver mutations in Degpred degrons

Paper: PMC9281121
